Paper: PMC4196925 (part 1 of 3)
Source: Rummagene, which extracts columns of genes from supplementary tables. Genes are given as human symbols even where the study used another organism, and not in the table's order.

Column: pone.0109760.s005.xlsx-Supp_Table_1_Genes_in_immune_mo-AFF1_mod
Caption: 0.491–0.994, median = 0.863 were designated as immune molecule modules and are presented in **Table S1**  Genes in immune molecular modules. Shown are the top 100 genes best correlated in expression levels with marker genes across row 1 (Methods).(XLSX)  Click here for additional data file
Genes (91): ADAR, AFF1, APOL1, APOL2, ARID4A, ARID4B, BAZ1A, BAZ2A, BLTP1, BLZF1, CD274, CFAP58, CIRSR, CUL4B, DAPP1, DDX60L, DIP2B, DOCK4, DTX3L, EIF2AK2, ELF1, FAM8A1, FFAR2, FMR1, GBP5, GTPBP1, HIVEP1, HSH2D, IFI16, IFIH1, IFIT2, IFIT3, IFIT5, IFT56, IL1RN, ISG20, JMJD1C, KDM5A, KPNB1, MAP3K5, MIA3, MORC3, MX2, NBN, NCOA2, NIPBL, NMI, NT5C2, NT5C3A, NTNG2, NUB1, PARP9, PATL1, PHF3, PKN2, PRKD2, RBCK1, RERE, RICTOR, RIGI, RPAP3, SAMD9, SAMD9L, SCAF11, SELL, SETX, SIK3, SMCHD1, SMTNL1, SP100, SP110, SRBD1, TAP2, TDRD7, TNFAIP6, TNFSF10, TNFSF13B, TRAFD1, TRANK1, TRIM22, TRIM25, TRIM38, TRIM56, TRIM6, USP25, XRN1, ZBP1, ZC3HAV1, ZCCHC2, ZNF350, ZNFX1

Column: pone.0109760.s005.xlsx-Supp_Table_1_Genes_in_immune_mo-BAZ1A_mod
Genes (91): ABI1, ACAP2, ACSL1, ALPK1, AP5B1, AQP9, ARHGAP26, ATF6, BAZ1A, BAZ2B, CARD8, CFLAR, CREB5, CSF2RB, CTBS, CUL4B, DENND3, DOCK5, DOCK8, EGLN1, EVI2B, FAM53C, FAM8A1, FAR2, FCGR3B, FNDC3B, FYB1, GBP2, GK, GK3, GMIP, IRF2, LIMK2, LRRK2, LYN, MAK, MAP3K5, MAU2, MEFV, MIER1, MNDA, MSL1, MXD1, N4BP1, NABP1, NAMPT, NCOA2, NRDC, NT5C2, NUMB, P2RY13, PIAS1, PJA2, PTEN, RAB33B, RAB5A, RALB, RIPOR2, RNASEL, RNF13, RNF149, RNF24, SELL, SHOC2, SLC9A8, SP1, SPATA1, SSH2, ST3GAL2, ST8SIA4, STAG2, STAM2, STAT3, STX3, STXBP3, TBK1, TECPR2, TET2, TLR1, TLR6, TRIM25, TUT7, UBR2, USP15, USP32, VCPIP1, VPS8, WDFY3, WIPF1, ZFYVE16, ZNF267

Column: pone.0109760.s005.xlsx-Supp_Table_1_Genes_in_immune_mo-BCLAF1_mod
Genes (81): ADNP2, AKAP8, ALG11, ARL4A, ATXN1L, BCLAF1, BLTP3A, CCDC59, CCNL1, CDKL3, CLK1, CNNM2, COG3, COPS2, DDX5, DHX15, DNAJC2, EDRF1, EIF1, EIF5, EMD, EME2, FASTKD5, HSPA13, HUS1, ING3, JOSD1, KAT7, KIF9, MAPK1IP1L, MAPK8IP1, MCM9, MED21, MINDY3, MORF4L2, NR1D2, NR4A2, NUDT15, OTUD4, PER1, PIGA, PTS, PYROXD1, RAB11FIP2, RAD54L2, RBBP6, RBM14-RBM4, RBM39, RBM4, RNASEH1, RNF139, RSRC2, SBDS, SFPQ, SLC25A36, SMC5, SOCS7, SON, SRRM1, SRSF3, SRSF5, SRSF6, SUCO, TAF2, THUMPD1, TOGARAM1, TRA2B, TRAF6, TTBK2, TTLL5, TWF1, WBP11, WDPCP, YPEL5, YRDC, ZBTB21, ZC3H15, ZNF326, ZNF460, ZNF655, ZNF800

Column: pone.0109760.s005.xlsx-Supp_Table_1_Genes_in_immune_mo-BTAF1_mod
Genes (86): ALG10B, ALG13, AMER1, ARFGEF2, ATAD5, BDP1, BTAF1, CCDC14, CCDC59, CILK1, COX20, DDX47, DHX15, DMTF1, EPM2AIP1, FNBP4, GUF1, HDAC6, HECTD1, HPS4, INO80, KDM2B, KDM4C, L3MBTL1, LRCH1, LRIG2, LTV1, MEGF8, MT-ND4L, MTOR, MTPAP, NAA25, NBPF11, OTUD4, PAN2, PANK3, PARP6, PHC3, PHF7, PHLPP2, PIGL, PNN, POLR3D, POMT2, PPIP5K1, PRDM15, RABGGTB, RAD54L2, RASA1, RBM41, RFX7, RNASEH1, RPAIN, RRAGB, SHPRH, SLC25A36, SMC5, SNRPA1, SPICE1, SRSF10, SRSF6, TCERG1, TOGARAM1, TRA2B, TRPM7, TSC1, UHRF2, USP12, USP37, YLPM1, ZBTB41, ZBTB5, ZKSCAN2, ZKSCAN8, ZMYM6, ZNF121, ZNF280D, ZNF37A, ZNF451, ZNF548, ZNF577, ZNF621, ZNF678, ZNF736, ZXDA, ZXDB

Column: pone.0109760.s005.xlsx-Supp_Table_1_Genes_in_immune_mo-CBFB_mod
Genes (98): ACADSB, ANGEL1, ANP32E, API5, ARL2BP, ATE1, ATPAF1, BMI1, CARNMT1, CBFB, CCDC25, CCDC91, CCNG1, CFAP97, CMPK1, COX10, COX11, CPOX, CRBN, CWC27, DCTD, DDB2, DDX50, DIMT1, DLAT, DPY19L4, EEF1AKMT2, ENOPH1, EPRS1, FAF1, FBXL17, FTO, FUBP3, GMPS, GNPNAT1, GPD1L, GTF2H3, HAUS6, HNRNPR, HTATSF1, IBTK, IPO5, IPO7, KLHL42, KTN1, LARP1B, LMAN1, LMNB2, MAN1A2, MDFIC, MEAF6, METAP1, MFHAS1, NADK2, NNT, NUDT21, PCGF6, PCID2, PCNP, PDCD2, PDCD5, PDCD7, PDHX, PDS5A, PEX19, PFKP, PIGK, PIP4K2B, PRIM1, PRKCI, PRPSAP1, PRRC1, PSMD14, RBBP9, RBM45, RECK, RECQL, SDHA, SKA2, SMYD2, SPIN1, STYX, SUCLG2, TMEM106B, TMEM209, TMEM245, TMX3, UBA2, UBP1, URI1, USP46, VAMP4, WWP1, XPOT, ZFP1, ZMAT3, ZNF146, ZNF25

Column: pone.0109760.s005.xlsx-Supp_Table_1_Genes_in_immune_mo-CBX1_mod
Genes (89): ABHD4, ABHD5, AKIRIN1, ANAPC13, ANP32A, ARAP3, ARHGAP19, BEST1, C3orf62, C5AR1, C5AR2, CBX1, CDK19, CHMP3, CHST15, CPPED1, CPSF7, CRK, CTBS, CTDSP2, CYRIB, DRC12, DYNC1LI1, EEPD1, ERF, ERGIC1, EVI2B, F11R, FCHO2, H3-3A, HAL, HNRNPH2, HSD17B11, IKBIP, IL13RA1, IL6R, INKA2, ITM2B, KIAA0232, LAMP2, LASP1, MAP2K4, MARK2, MEGF9, MPPE1, NBR1, NCOA4, NDEL1, OAZ2, PAIP2, PAK1, PAK2, PANX2, PCBP1, PILRA, PIP4P2, PSME3, PTAFR, RAB11FIP1, RAF1, RALBP1, RAP1A, RASSF2, RASSF3, RBM23, REPS2, RPGR, RRAGD, SH3KBP1, SNAP23, STAT6, STK38L, STK40, TAF12, TBL1X, TFE3, TMEM154, TMEM43, TMEM71, UBE4B, ULK1, USP4, VMP1, WWP2, XKR8, ZBTB34, ZFAND3, ZNF143, ZNF746

Column: pone.0109760.s005.xlsx-Supp_Table_1_Genes_in_immune_mo-CBX3_mod
Genes (92): ABRACL, ACTG1, ACTR10, ACVR1B, AP3S2, ARHGEF6, ARL6IP5, ATP5PB, ATP6V1H, CBX3, CLIC2, CLTC, CNOT8, COMMD8, COPA, COPB2, COX15, CPNE3, CPSF2, DCPH1, DNAJA2, DRAM1, ECHDC1, EIF2S2, ERLIN1, FBXO9, FGFR1OP2, FPGT, GDI2, GHITM, GNS, GOLPH3, GPN3, GSR, GTF2F2, HAT1, HIGD1A, KYAT3, LIMS1, LYPLA1, METTL9, MKKS, MPLKIP, MYL12A, NDUFS2, PCMT1, PGAM1, PGAM4, PGK1, PIK3CB, PLPBP, PPP1CB, PPP3CB, PPP6C, PRDX3, PSMC1, PSMD10, PSMD12, QNG1, RAB10, RNF2, RTN4, SDHAF3, SDHC, SDHD, SEC23B, SLC25A40, SLC35A1, SPTLC1, SRI, SRP14, SRP54, SRP9, SUMO1, TCAIM, TMEM165, TMEM70, TSNAX, TTLL12, TXNL1, UBA3, UBE2L3, UBTD2, UGP2, VAMP7, VBP1, VPS35, VTA1, XRCC4, XRN2, YWHAB, YWHAH

Column: pone.0109760.s005.xlsx-Supp_Table_1_Genes_in_immune_mo-CBX5_mod
Genes (90): ACBD4, ARL14EP, BCS1L, C10orf95, CARMIL2, CBX5, CENPV, DCAF1, DENND11, DNAJC16, DZIP3, EIF2B5, ELK4, ELP2, ETAA1, EXOSC8, FBXO21, FRA10AC1, GAPDHS, GCFC2, GCN1, GPALPP1, HEATR1, HMGN1, HPS4, IARS1, KICS2, KPNA5, LIG1, LZTS2, METAP1D, METTL3, MRPS25, MRTFB, MSANTD2, MSTO1, MTO1, MTR, NAT10, NEIL2, NEMP1, NUP160, NUP205, PGM3, PHF10, PPP1R3E, PRPF40B, QTRT1, RBM26, RCCD1, RPAP1, RRP15, SFMBT1, SFXN2, SHISAL2A, SMYD5, SPDYE3, SPTBN1, SRSF8, TAMM41, TEX10, THOC1, TMEM267, TRMT13, TSEN2, TTC27, TYSND1, UBIAD1, USP51, UTP20, WDR27, WDR59, WDR6, WDR75, ZFP62, ZNF202, ZNF248, ZNF302, ZNF382, ZNF420, ZNF510, ZNF525, ZNF544, ZNF546, ZNF569, ZNF775, ZNF783, ZNF84, ZNF91, ZNHIT6

Column: pone.0109760.s005.xlsx-Supp_Table_1_Genes_in_immune_mo-CCNT2_mod
Genes (88): AFF4, ALG11, ANKRA2, ANKRD17, ASH1L, ATF7IP, ATOSA, ATRX, BPTF, BRD10, BRPF3, C2CD3, CBLL1, CCNT2, CDK13, CEP192, CHD2, CNOT4, DDX17, DDX6, DNAJB14, ERO1B, ESCO1, FAM76B, FKBP14, GON4L, GPR75, H4C16, INO80D, KLHL24, KMT2E, LCOR, LEMD3, LTN1, MED17, MED23, MMS22L, MYSM1, NEMF, NR2C2, NUBPL, PNISR, PPP4R3A, PRPF38B, PRRC2C, PTAR1, PTCD1, RAB3GAP2, RALGAPB, RBM25, RBM27, RNF19A, RSF1, SASS6, SCAF8, SENP7, SETD2, SETD5, SMC4, SMG1, SMURF2, SNRNP48, SON, STIM2, STRIP1, TAF1, TMEM182, TNKS, TOPBP1, UBXN7, USP34, VIRMA, WDR48, XRCC2, ZBTB37, ZFX, ZMYM5, ZNF136, ZNF160, ZNF273, ZNF417, ZNF430, ZNF431, ZNF587, ZNF611, ZNF699, ZNF791, ZNF829

Column: pone.0109760.s005.xlsx-Supp_Table_1_Genes_in_immune_mo-CHD3_mod
Genes (83): ABI2, ADAMTSL5, AMIGO1, APBB1, ATG9B, ATP8B2, BCL11B, BICDL1, CACNA1H, CAMK4, CCDC66, CCDC85C, CD28, CD6, CD96, CDC14A, CDC25B, CDC50B, CDR2, CHD3, DOCK9, ENO2, ENOSF1, EVL, FLT3LG, GALNT12, GALT, GCNT4, GOLGA7B, HAPLN3, IGSF9B, IL11RA, INPP4B, ITK, ITPKB, JMJD7-PLA2G4B, KIF22, KIF2A, KLHL3, LAT, LINS1, LMTK3, LRATD2, LTBP3, MAP3K12, MFGE8, MGAT4A, MLLT3, NAP1L3, NIPAL3, NMT2, PBX4, PLCG1, PLEKHG4, PRKCA, PRKCQ, RAB15, RASA3, RASGRF2, RASGRP1, RIC8B, SATB1, SFI1, SLC22A17, SLC2A4RG, SNPH, SPOCK2, SYNGAP1, TBC1D4, TC2N, TCF7, TESPA1, TLE2, TMC8, TNFRSF25, TPM2, TRABD2A, TRAF1, TRIM46, UBASH3A, WWP1, ZBTB46, ZCCHC14

Column: pone.0109760.s005.xlsx-Supp_Table_1_Genes_in_immune_mo-COPS2_mod
Genes (87): ACBD6, ADNP2, AIMP1, ATMIN, C11orf58, CAMSAP1, CDK8, COPS2, COX19, CWC27, CYP20A1, DDX18, DHX29, EIF2A, ENTPD6, ERC1, FUBP3, FXR1, HAUS2, HBS1L, HNRNPA0, HNRNPA1, HNRNPA1L2, HNRNPDL, HSPA9, HUS1, IDUA, IFT54, ILF3, ITGA4, KTN1, MAN1A2, MAPKAPK5, MATR3, MBTPS1, MLLT10, NMD3, NONO, NR1D2, NUDT15, NUDT4, NUS1, ORMDL1, PARP6, PCNP, PDHX, PDSS2, PEX26, PMPCB, PNO1, POLR2D, PYROXD1, R3HDM1, RBM15B, RBM3, RBMX, REPS1, RSL24D1, SBDS, SEC63, SETD1A, SLC10A7, SLC11A2, SLC30A9, SMC5, SNRPD1, SNRPF, SRSF3, SUCLG2, TAF3, TCF12, TCP1, TGFBRAP1, THUMPD3, TIMM23B, TMEM242, TOMM20, TTBK2, UBE3C, UBP1, UBQLN1, UFM1, UPRT, XPOT, ZC3H15, ZNF25, ZPR1

Column: pone.0109760.s005.xlsx-Supp_Table_1_Genes_in_immune_mo-E2F1_mod
Genes (95): ACOT7, AGK, AMOT, ANXA6, ARHGEF19, ARPC5L, BAHD1, BOK, C19orf12, C1orf216, CCAR2, CCDC102A, CCDC28B, CCDC92, CD38, CD7, CDCA5, CENPO, CENPU, CEP250, CHPF, CHST12, CRELD2, CROT, CTBP1, CTPS1, DCLRE1A, DENND2D, E2F1, EBP, ELP6, EML2, EZH2, FAIM, FANCC, FANCG, FANCI, FBXL6, FBXO5, FEN1, GLMN, GMNN, GZMA, IFI27L1, ILKAP, INTS7, ITGB7, KIFAP3, KIFC1, KLHDC4, LLGL1, LSS, MCM2, MCM3, MCM4, MOGS, MTA2, MVD, MVK, NABP2, NDUFV1, ORC1, PCNA, PCYT2, PGAP3, POGLUT3, PPIL2, PRF1, PRIM2, RAB27B, RAB29, RAB2B, RANGRF, RECQL4, RMDN3, RNF8, RRM2, SBK1, SMC2, SPINDOC, SSX2IP, STK39, STMN1, TATDN2, TCF19, TRPV2, TSEN15, TYMS, UAP1, UBFD1, UHRF1, UNG, WDR62, YARS1, ZFPM1

Column: pone.0109760.s005.xlsx-Supp_Table_1_Genes_in_immune_mo-EED_mod
Genes (95): ACYP1, ALDH18A1, ARL14EP, BAZ1B, BCS1L, BMI1, C10orf88, C17orf75, CASD1, CBX5, CDC16, CDKAL1, CFAP97, CSTF3, DCAF1, DIPK1A, DZIP3, EED, EIF2B5, ELK4, ELP2, ERMARD, ETAA1, EXOSC8, FBXO21, FBXW4, GCFC2, GEMIN8, GNPDA2, GPX7, HADH, HMGN1, IARS1, ICE2, INPP5E, INTS2, KPNA5, LDAH, MAGED1, MAGOHB, MAP3K4, MAP4K1, METTL15, MIPEP, MRPL1, MSTO1, MTO1, NEIL2, NIPA1, NOP56, NSMCE4A, NUCKS1, NVL, OXCT1, PEX3, PHF6, POLA1, POLR2M, PPP3CC, PRPS1, RAD17, RCN2, RDH14, REXO4, SMARCAD1, SRSF8, TAMM41, TDP1, TEX10, THOC1, THOP1, TLE5, TMEM14A, TMEM267, TRMT13, TRUB1, TTC27, TYSND1, UBIAD1, UPF3A, VRK1, WDR6, YARS2, ZFP62, ZNF202, ZNF248, ZNF302, ZNF420, ZNF510, ZNF525, ZNF544, ZNF569, ZNF644, ZNF84, ZNHIT6

Column: pone.0109760.s005.xlsx-Supp_Table_1_Genes_in_immune_mo-ELF4_mod
Genes (95): ABHD16A, ABR, ACTN4, ADAMTSL4, AP5B1, ARHGAP26, ARHGAP27, ARID3A, ATG3, ATOSB, BEST1, BIN2, BNIP3L, CACUL1, CALCOCO2, CARD16, CASP1, CHFR, CLEC7A, CMIP, CUEDC1, CYRIA, DENND10, DOCK8, EHBP1L1, ELF4, ETV6, EVI2A, FAM120A, FCGR2C, FGL2, FMNL1, GAB2, GLYR1, GNAI2, GNB1, HACD4, IQCE, ITPRID2, KIAA0513, KIF13A, LASP1, LCP1, MEFV, MIDN, MLKL, MSN, MYD88, NCF2, NFIL3, PAK1, PCBP1, PELI2, PICALM, PILRA, PLCB2, PLEK, PRMT2IP, PTPRE, QKI, RAB35, RAB5C, RAB8A, RCBTB2, RIT1, RNASEK, RNF19B, RNF40, SBF2, SCLT1, SH3BP2, SH3KBP1, SIGLEC14, SLC22A15, SLC43A2, SQSTM1, STAU1, STK3, TBK1, TFE3, THEMIS2, TLE4, TMEM127, TNFAIP2, TNFRSF1B, TNRC18, TOP3A, TOR1A, TRPC4AP, UBE2D3, VDR, YTHDF3, ZDHHC5, ZFAND3, ZNF710

Column: pone.0109760.s005.xlsx-Supp_Table_1_Genes_in_immune_mo-EOMES_mod
Genes (86): ABCB1, ACOT7, ADA, APOBEC3H, ATP1A3, BAHD1, BFSP1, C12orf75, C19orf12, C1orf216, CCL5, CD7, CHPF, CHST12, CLDND2, CMC1, DCLRE1A, DENND2D, DLG3, ENPP5, EOMES, F2R, FASLG, FCRL6, GFI1, GPR68, GZMA, GZMH, GZMM, HENMT1, HOPX, HOXB4, ITPRIPL1, KANSL3, KIFAP3, KLRB1, KLRD1, KLRG1, MANF, MATK, MRPL10, MSMO1, MYBL1, NCALD, NCR3, NKG7, NPC1, NPRL2, PAFAH2, PAXX, PCNA, PDZD4, PHAX, PIP4K2A, PLAAT4, PLEKHF1, PPP2R2B, PRR5, PRR5L, PTPN4, PTPN7, PYHIN1, RAB27B, RAB29, RASAL3, RGS9, RHOF, RTN4R, SAMD3, SBK1, SH2D1A, SLA2, SLAMF7, SLC4A4, SOX13, SPN, SSX2IP, STAT4, STK39, SYT11, SYTL2, TBX21, TIGIT, TMEM181, TSC22D1, TTC22

Column: pone.0109760.s005.xlsx-Supp_Table_1_Genes_in_immune_mo-ETF1_mod
Genes (83): AHR, AKIRIN2, ANXA5, APOA2, ARSB, ATF3, ATP6AP2, BTBD19, CCDC149, CCRL2, CD33, CD68, CDV3, CHN2, CNTLN, CTNNB1, DAPK1, DIPK2A, DUSP6, EAF1, EGR3, EIF4H, EMP1, ETF1, FADS1, FCN1, FOSL1, FUT4, FXYD6, GAS2L3, GDAP2, GLTPD2, GZF1, HBEGF, HEXB, ID2, IQSEC2, IRGQ, JAG1, KLF10, LDLR, LDLRAD3, LRRC59, MACF1, MAFB, MAFG, MAPK7, MITF, NAPG, NLRP3, PHLDA1, PHLDA2, PLAA, PLAUR, PPIF, PPP2CA, PSAP, PTX3, PVR, RAP2B, RIPK2, RNF217, RUSC2, S1PR3, SELENOS, SETD9, SGK1, SGK3, SLC16A6, SLC2A9, SPHK1, TICAM1, TIGAR, TMED5, TMED7, TMEM170B, TMTC2, TNFSF13, TTYH3, WDR45B, ZEB2, ZFAND5, ZNF697

Column: pone.0109760.s005.xlsx-Supp_Table_1_Genes_in_immune_mo-ETS2_mod
Genes (92): ACP3, ACTR2, ADAM10, AGTPBP1, ANO10, AP3S1, ARNT, ASAH1, ATP11A, BNIP2, BST1, CCNY, CD55, CDC42, CDC42EP3, CHP1, CKAP4, CSGALNACT2, CTSC, CXCL16, DRAM1, DSE, ETS2, FAM151B, FCAR, FGD4, FGR, FKBP15, FKBP1C, FLII, GAS7, GBE1, GNS, GSR, HDAC4, IRAK3, ITGAM, ITGB2, JKAMP, KLHL8, LACTB, LILRB2, LRRFIP2, MACROH2A1, MAML3, MAP3K3, MCTP1, METTL9, MICU1, MTF1, NCSTN, NPTN, NUDT16, OAT, PAPSS1, PGK1, PGM2, PLD1, PPT1, PRKACA, RAB10, RAB1A, RAB31, RAD23B, RHOA, RNF144B, RTN4, SFXN5, SIRPA, SIRPD, SLC11A1, SLC31A2, SLC36A1, SLC49A4, SLC8A1, SLC9D1, SPPL2A, SPTLC1, SRF, TIMP2, TKT, TMEM165, TPM3, TRIM8, TUBGCP3, UBE2J1, VAMP3, XRCC4, XRN2, ZDHHC3, ZNF106, ZNF185

Column: pone.0109760.s005.xlsx-Supp_Table_1_Genes_in_immune_mo-FLI1_mod
Genes (98): ABI1, ACAP2, ACTR3, ALPK1, ANKRD13A, ANTXR2, ARHGAP26, ARHGAP27, BAZ1A, C6orf62, CARD8, CHST15, COP1, CRK, CSF2RB, CUL3, CUL4B, DENND3, DOCK8, ELOVL5, ENTPD1, EVI2B, FBXL5, FLI1, GIT2, GPBP1L1, GTF2I, HSDL2, IGSF6, IRF2, ITM2B, KCMF1, LAMP2, LRRK2, LYN, MAP3K5, MARK2, MAU2, MEFV, MNDA, MTMR3, MXD1, NADK, NBR1, NRBF2, NRDC, NUMB, OSBPL11, P2RY13, PAK1, PAK2, PCMTD1, PICALM, PIP4P2, PLXNC1, PPP1R18, PRKAR1A, PTBP3, PTEN, RAB11FIP1, RAB21, RALB, RASSF2, RASSF3, RBM23, RCOR1, RIPOR2, RNASEL, RNF13, RYBP, SBF2, SELL, SHOC2, SNX27, SNX6, SP1, ST3GAL2, ST8SIA4, STAG2, STAM2, STAT3, STAU1, STK38L, STX3, STXBP3, SUDS3, TANK, TBC1D1, TBK1, TMEM154, TOP1, TOX4, TRIM25, UBE2W, UBXN2B, USP32, VEZF1, ZNF267

Column: pone.0109760.s005.xlsx-Supp_Table_1_Genes_in_immune_mo-FOS_mod
Genes (77): ABCC6, BTG2, CDKL5, CHMP1B, COQ10B, CSRNP1, CWC25, CXCL1, CXCL8, DAZAP2, DDIT3, DDX3X, DNAJB9, DUSP1, EIF4A3, FAM131A, FBRS, FOS, FOXO3, FOXO3B, FTH1, G0S2, GLA, GLUL, GPX3, GPX8, H2AC18, H2AC19, H2AC20, H2AC21, H2BC18, H3-5, H3C4, HCAR3, HNRNPK, ICAM1, IER2, JUNB, KDM7A, MAP1LC3B, MAP1LC3B2, MCL1, MED13L, MID1IP1, MYO5A, NAV3, NHS, OGFRL1, OSM, PNRC1, PPP1R15A, PPP1R15B, PPTC7, PRPF18, PTGS2, PURB, RBKS, RELT, RGS2, RHOB, RNF222, RNF39, RSPH3, SAT1, SLC12A4, SPOPL, STK17B, TACC1, TET3, TMPPE, TNFRSF10B, TP53INP2, TREM1, TRIB1, UBC, ZFP36, ZMIZ1

Column: pone.0109760.s005.xlsx-Supp_Table_1_Genes_in_immune_mo-FOXJ2_mod
Genes (90): ABHD5, ABR, AGO2, AGO4, AGTPBP1, AKAP10, AKIRIN1, APAF1, ARSG, ASAP1, BLTP3B, C6orf89, CDC50A, CHFR, CHMP3, CHUK, CLIP1, CPD, DAZAP2, DNAJC3, DNM2, E2F3, FAM168A, FOXJ2, FOXO3, FOXO3B, FURIN, GAPVD1, GNAQ, GSK3B, HIPK1, HIPK3, HRH2, IL1RAP, ITPRIP, KIAA0232, KIDINS220, KIF13A, LCP1, LPGAT1, LRRFIP1, MAN2B2, MAP7D1, MEGF9, MIA2, MON1B, MSN, MYO9B, NCBP3, NCOA6, NPTN, NUFIP2, PHF2, PLCB2, PLEKHM1, PSME3, RAB18, RAB5B, RBMS1, RELL1, RFLNB, RIT1, SCYL2, SEL1L, SH3KBP1, SLK, SLMAP, SNX13, SOS2, SP3, SYNJ1, TACC1, TAOK3, TAX1BP1, TBC1D14, TBC1D30, TET2, TIRAP, TMX4, TNRC18, TRPC4AP, UBE4A, UBL3, UGGT1, WDR26, YTHDF3, ZNF281, ZNF384, ZNF516, ZSWIM8

Column: pone.0109760.s005.xlsx-Supp_Table_1_Genes_in_immune_mo-FOXO3_mod
Genes (95): ABHD5, AGO4, AKIRIN1, AMPD2, BEST1, C5AR1, CACUL1, CD46, CDK19, CFAP92, CHMP3, CHST11, CPPED1, CPQ, CTBS, CYRIB, DEDD2, DENND3, DENND5A, DOCK5, DYNC1LI1, ELL, ERF, FBRS, FOXO3, FOXO3B, FRY, GAB2, GLT1D1, GLUL, HAL, HNRNPH2, IFRD1, IGF2R, IL13RA1, INKA2, ITM2B, KATNIP, KIAA0232, KIF13A, LAMP2, LPGAT1, LYST, MDM2, MEGF9, MYO9B, NCOA1, NHSL2, NINJ1, NR6A1, NUFIP2, OAZ2, OGFRL1, PELI2, PLEKHM1, PNRC1, PPP4R1, PREX1, PSME3, RAB11FIP1, RAF1, RAP1A, RAPGEF2, RASSF3, RBM47, RCOR1, REPS2, RNF19B, RNF24, SEC14L1, SLC6A6, SOD2, SP3, SPAG9, SRGN, SSH2, SUSD6, TET2, TLE3, TMCC3, TMEM167B, TMEM71, TREM1, TRPC4AP, UBR2, USP32, USP4, VMP1, WIPF2, XKR8, ZBTB34, ZFAND3, ZFYVE16, ZNF267, ZNF516

Column: pone.0109760.s005.xlsx-Supp_Table_1_Genes_in_immune_mo-FOXP3_mod
Genes (74): ACVR1C, ADTRP, ALS2CL, ANK3, AP3M2, AQP3, BAG3, CACNA1I, CASP6, CCR4, CD28, CD40LG, CD5, CEP170B, CFAP36, CTLA4, DBH, DGKA, EDAR, EPHX2, FAAH2, FBLN7, FBXL16, FBXL8, FHIT, FHL1, FOXP3, GOLGA7B, GPA33, GPRC5B, GRPEL2, HAPLN3, HKDC1, HLF, ICOS, IL11RA, IL2RA, INPP4B, ISM1, KANK1, LRIG1, MAL, MB21D2, MDFIC, MFHAS1, MORC4, NEFL, NFRKB, NOS3, PLD6, PMEL, PPP1R3F, RCAN3, RTKN2, SESN3, SLC22A17, SLC22A23, ST6GALNAC1, ST8SIA1, SUSD4, TBC1D4, TCEA3, TCF7, TESPA1, THEM4, TJP3, TNFRSF25, TRAT1, TRIM46, TSHZ2, TSPAN18, TTC39C, VSIG1, WNT7A

Column: pone.0109760.s005.xlsx-Supp_Table_1_Genes_in_immune_mo-FUBP1_mod
Genes (86): ANKRD13C, ASCC3, ATAD2, ATG14, BRD9, C5orf24, CCAR1, CCDC14, CEP290, CHD6, DCAF16, DDX51, DDX55, DHX36, DIS3L, DIS3L2, DLG1, DNAJC24, DNAJC27, DYNC2I1, EEF2K, ENTPD5, EXOG, EXOSC2, FAM133B, FKTN, FUBP1, GPATCH2, HAUS6, HNRNPH1, ICE1, KLHL20, LANCL1, LENG8, LRIG2, METTL17, MIER3, MTR, MYO19, NAA30, NOM1, NR2C1, OTUD3, PABIR2, PAQR3, PCSK7, PITRM1, PKD1, POLR3E, POM121, POMGNT1, PPP2R1B, PRP4K, PTCD3, RABL2B, RALGAPA1, RBAK, RPUSD4, RRN3, SELENOI, SEPSECS, SETD6, SHPRH, SNRPA1, SRSF10, SRSF11, SSBP1, SUPT7L, TADA1, TBCCD1, TMEM161B, TMTC3, TNRC6A, TSR1, TSTD2, TTC14, TUBGCP5, UBA5, USP16, UTP15, WRN, ZC3H14, ZKSCAN8, ZNF337, ZNF37A, ZRANB2

Column: pone.0109760.s005.xlsx-Supp_Table_1_Genes_in_immune_mo-FUS_mod
Genes (66): ADAT2, AEBP2, ALG10B, ALG9, ANKLE2, ARGLU1, CCDC183, CCDC59, COQ6, CREBZF, CTDSPL2, DCAF16, DDX39B, DDX47, DDX51, DHX36, DMTF1, ENTPD4, EPC1, EPM2AIP1, EXOSC2, FOXK1, FUS, FYRD1, HNRNPH1, IKZF5, LENG8, MIGA1, MRNIP, MTRF1, MTX3, NAF1, NKTR, NRIP2, OTUD3, PNISR, PNN, PRPF3, PSTK, RAB11FIP2, RABGGTB, RBM34, RBSN, REV1, RNASEH1, RNPC3, SBDS, SFSWAP, SIVA1, SNRPA1, SREK1, SRRM1, SRSF10, SRSF11, SYNJ2BP, TSSK4, TTC14, TTC34, USP16, USP37, USP54, VMAC, ZKSCAN8, ZNF121, ZNF655, ZRANB2

Column: pone.0109760.s005.xlsx-Supp_Table_1_Genes_in_immune_mo-GATA3_mod
Genes (87): AAK1, ADAM22, ANKRD13B, ATG16L1, BCL11B, BCL9L, BCR, BICDL1, BMPR1A, BRD1, CALM1, CAMK2N1, CCDC136, CCDC85C, CCSER2, CD96, CDC25B, CHD3, CLDND1, CLIC5, CNPY4, DLG3, DOCK9, DRC2, ENO2, ETNK2, EVA1C, FYCO1, GATA3, GPRIN3, GRAMD2B, HAUS3, HELB, ITK, JMY, KIF21A, KIF22, KLF12, LAT, LCK, LIME1, LTBP3, MAP3K12, MGAT4A, MLLT6, MTFP1, NAP1L2, NAP1L3, NEO1, NMT2, PBX4, PCNX2, PGRMC2, PIK3R1, PLCD1, PLCG1, PPFIA3, PRKCQ, RASA3, RASGRP1, RIC8B, RORA, S1PR1, SIGIRR, SLC2A4RG, SLC39A13, SPEF2, SPOCK2, SUPT3H, SV2A, TC2N, THRA, TIGIT, TMEM116, TNFAIP3, TNFRSF25, TNIK, TNRC6C, TRAF1, TSHZ1, ULK3, WNT1, WNT10B, ZFYVE9, ZNF365, ZNF831, ZSWIM5

Column: pone.0109760.s005.xlsx-Supp_Table_1_Genes_in_immune_mo-HAT1_mod
Genes (82): ACSL4, ACTB, ACTR10, ADAM10, AGFG1, ALAS1, ANKS1A, ANO10, ARL11, ARPC5, ASH2L, ASPH, ATP6V1C1, C1GALT1C1, CAPZB, CARD6, CD53, CD55, CKAP4, CLTC, COPB2, CPNE3, CPSF2, CTSC, DRAM1, ERLIN1, FAR1, FKBP15, GBE1, GOLPH3, GSR, HAT1, HIGD1A, HYAL2, KLHL12, KLHL2, LARP4B, LILRA6, LPCAT3, MAPK14, MKNK1, MPP1, MYL12A, PCMT1, PCYT1A, PDCD10, PGD, PGK1, PGM1, PGM2, PIK3CB, PLIN3, PPP1CB, PPP6C, RAB10, RAB27A, RNF146, RRAGA, RTN4, SAMSN1, SEMA4A, SERPINB1, SIGLEC9, SLC36A1, SLC9D1, SPPL2A, SPTLC1, SRP54, TLR2, TM9SF2, TMBIM1, TMEM165, TMEM33, TSNAX, UBA3, UBE2H, VNN1, VPS35, XRCC4, XRN2, ZBED11, ZDHHC3

Column: pone.0109760.s005.xlsx-Supp_Table_1_Genes_in_immune_mo-HBP1_mod
Genes (95): AHCTF1, APC, APPL2, ARID4A, ARID4B, BOD1L1, CARD8, CASC3, CCDC186, CCNG2, CD46, CEP63, CREB1, CREBBP, CREBRF, CXCR2, EGLN1, ELF2, ELOVL5, ERBIN, EXOC8, GATAD2B, HBP1, HERC3, IFRD1, IRAG2, JMJD1C, KAT6A, KDM5B, KIAA0825, MAP2K4, MAPK13, MKLN1, MME, MSL1, N4BP1, NCOA2, NEDD9, NEK7, NIPBL, NUP153, NUP98, PAN3, PAPOLG, PCMTD1, PHF12, PIAS1, PKN2, PPP1R12A, RAD21, RAF1, RB1CC1, REM2, RICTOR, RIPOR2, RLF, RMND5A, RNF24, RSBN1L, SERINC1, SFN, SLU7, SOD2, SP3, SPAG9, SRPK2, ST8SIA4, STAG2, TAF7, TCP11L2, TDP2, TGFBR2, TLK2, TMCC3, TMEM154, TOPORS, TRAPPC8, TUT7, UBN1, UBR2, UIMC1, UPF2, VCPIP1, WAC, WDR20, WIPF1, WIPF2, WWC3, YTHDC1, ZDHHC17, ZNF148, ZNF350, ZNF552, ZNF586, ZNF776

Column: pone.0109760.s005.xlsx-Supp_Table_1_Genes_in_immune_mo-HDAC2_mod
Genes (92): AAMP, APIP, ARMC10, ATL3, ATP5PB, C5orf15, CAPRIN1, CCR2, CCT5, CCT6A, CHCHD4, CHST14, CHTF8, CMAS, COPZ1, CRLS1, DCAF7, DDB1, DERA, DNAJC7, DNAJC8, DUSP7, DYNC1I2, ECHDC1, EFNB1, EFTUD2, EIF2S2, ELAVL1, ETFA, EXOC4, EXOSC1, FH, GNPAT, GON7, HADHA, HCCS, HDAC2, HDHD2, KDELR2, KHDRBS1, LACTB2, LSM12, MRPL15, MRPL18, MTCH2, NDUFA8, NDUFB5, NSDHL, NUP62, OCIAD1, PARK7, PDHB, PFDN6, PLPBP, PNPO, PPP2CB, PRDX1, PSMD1, PSMD10, PSMD2, PUDP, RAB28, RBBP4, RCAN1, SCFD1, SLC30A5, SLC35A1, SLC39A9, SLC44A1, SNX17, SNX4, SPCS2, SRP9, STIP1, STT3A, TFCP2, TIMMDC1, TM9SF3, TMCO1, TMEM69, TMX1, TSPAN31, TXNL1, UBE2V2, UBTD2, UGDH, UQCRC2, WASHC5, WDR41, XRCC6, YWHAE, YWHAG

Column: pone.0109760.s005.xlsx-Supp_Table_1_Genes_in_immune_mo-HDAC4_mod
Genes (96): ACTB, ANO10, ANPEP, ARL3, ARPC2, ARPC5, ATP6AP1, ATP6V0D1, BST1, C1GALT1C1, CAMKK2, CAMTA2, CAP1, CAPZA2, CAPZB, CDC42, CEBPD, CRISPLD2, CSF2RA, CTDP1, CTSC, DNAJC5, DNM2, DOK3, EDEM2, ETS2, FAR1, FGR, FLII, FURIN, G6PD, GALNS, GLIPR2, GNAQ, GNG5, HDAC4, HYAL2, IL17RA, IMPA2, IMPDH1, ITGAM, ITGB2, KIF1B, LAMP1, LCP1, LILRA6, LILRB2, LPCAT3, MKNK1, MPP1, NBEAL2, NDUFB3, PGK1, PGM1, PGM2, PLIN3, PNPLA1, PPP1CB, PRKCD, PSTPIP1, PTTG1IP, PYGL, RAB27A, RAB31, RAB7A, RBPJ, RHOA, RIN3, RNF144B, RTN4, S100A11, SEMA4A, SERPINA1, SIGLEC9, SIRPA, SIRPD, SLC11A1, SLC49A4, SLC9A1, SLC9D1, SLCO3A1, TBXAS1, TIMP2, TLN1, TLR2, TMEM165, TMEM33, TRIM8, UBTD1, USB1, VAPA, WIPI1, XRN2, ZBED11, ZDHHC3, ZYX

Column: pone.0109760.s005.xlsx-Supp_Table_1_Genes_in_immune_mo-HIF1A_mod
Genes (82): ADAM17, ADPGK, AP3B1, ATP11A, B3GNT5, BCL10, BMP2K, BNIP2, C9orf72, CCNK, CCR1, CFAP74, CHMP2B, CMIP, CPEB2, CPEB3, CSRNP1, CTSS, CWC25, DCTN4, DDIT3, DMXL2, ELF1, ERP44, ETV6, EVI5, FAM120A, FAM91A1, FCAR, FCGR2C, FEM1C, FGD4, GDAP2, GINM1, GNA13, GNB4, GORASP1, HACD4, HIF1A, HK2, HORMAD1, ICAM1, ITPRID2, KDM1B, KDM7A, KLHL18, LACTB, MCL1, MCTP1, MNT, MTMR6, NBPF10, NFIL3, NOTCH2, NR1H2, PFKFB3, PIK3AP1, PIM3, PLAGL1, PLAUR, PLEK, PLXDC2, PTPRE, QKI, RAB1A, RELT, RLIM, RNASEK, RNF39, SCO2, STK17B, STX11, TET3, TLX2, TRIB1, TSC22D2, USP8, VAMP3, VTI1A, YTHDF3, ZMIZ1, ZSWIM6

Column: pone.0109760.s005.xlsx-Supp_Table_1_Genes_in_immune_mo-IKZF1_mod
Genes (91): ABCD2, ACADSB, ADD3, AMMECR1, ANK3, ATP8B2, BCL11B, BCL9, BMPR1A, CA5B, CASP8AP2, CCDC66, CCDC85C, CCSER2, CDC14A, CDC42SE2, CDC50B, CEP70, CNOT6L, CRBN, CTC1, CYFIP2, DIDO1, DOCK9, DPP4, DUSP16, DYRK2, ETS1, GALNT12, GCC2, GLB1L3, GPR150, GPRIN3, HELB, HS3ST3A1, IKZF1, INPP4B, ITGA6, ITK, ITPKB, KBTBD4, KCNA3, KIAA0586, KIF2A, KLF12, LINS1, LRATD2, LRIG1, MGAT4A, NAP1L3, NEDD1, NFRKB, NIPAL3, NIPSNAP1, NMT2, NPAT, ODF2L, PCMTD2, PCNX2, PRELID3B, PSIP1, RAB15, RASGRP1, RBL1, RBL2, RSBN1, SATB1, SGPP2, SIKE1, SLAIN1, SLC35E2B, SLC4A5, SMARCA2, SMC3, SOS1, SVIP, SYNGAP1, SYNJ2, SYNRG, TC2N, TCAF2, TIGD1, TMEM106B, TMEM116, TNRC6C, TRIM46, WDR76, ZFAND4, ZNF101, ZNF507, ZNF862

Column: pone.0109760.s005.xlsx-Supp_Table_1_Genes_in_immune_mo-IRF7_mod
Genes (93): ABTB2, ACO1, ACOT9, AGRN, ANKFY1, APOL1, BATF2, CHMP5, CMPK2, CMTR1, DDX60, DDX60L, DHX58, DRAP1, DTX3L, EIF2AK2, EPSTI1, ETV7, EXOC3L1, FANCA, FRMD3, GALM, GBP1, GBP4, GTPBP2, HERC5, HES4, IFI16, IFI35, IFI44, IFI44L, IFI6, IFIH1, IFIT1, IFIT2, IFIT3, IFIT5, IL1RN, IRF7, ISG15, ISG20, KIAA0319L, KPTN, LAMP3, MX1, MX2, NAPA, NT5C3A, NTNG2, NUB1, OAS1, OAS2, OAS3, OASL, PARP10, PARP12, PARP14, PARP9, PHF11, PLSCR1, PML, PNPT1, RBCK1, RIGI, RNF213, RSAD2, RTP4, SAMD9, SAMD9L, SERPING1, SHFL, SMTNL1, SPATS2L, STAT2, TDRD7, TMEM123, TNFSF10, TNFSF13B, TNK2, TOR1B, TRAFD1, TREX1, TRIM22, TRIM26, TRIM5, UBE2L6, USP18, USP25, XAF1, ZBP1, ZCCHC2, ZNF684, ZNFX1

Column: pone.0109760.s005.xlsx-Supp_Table_1_Genes_in_immune_mo-IRF8_mod
Genes (94): ADAM28, AFF3, AMFR, APPL1, ARHGAP17, ATP10D, BANK1, BCL11A, BEND4, BLNK, C11orf24, CACFD1, CCDC106, CCDC50, CD19, CD22, CD72, CD74, CIITA, CLCN6, CLIC4, CRB2, CXXC5, CYB561A3, DEXI, DMXL1, DNAJC10, DNMBP, DRAM2, EBF1, EPB41L2, FAM3C, FARP2, FCER2, FGD2, FOXP4, GANC, GGA2, GNA12, GUCD1, HDAC9, HLA-DMA, HLA-DMB, HLA-DOA, HLA-DPB1, HYCC1, ICOSLG, IRF8, ITPR1, JADE3, KBTBD8, KHDRBS2, KLHL14, KMO, LAMA5, LAMC1, LARGE1, MCM5, MEF2C, METTL25B, MOB3B, MS4A1, MTCL2, MTSS1, MYO1E, NEK8, NIPAL4, OPN3, PNOC, PRICKLE1, PRKCE, PTK2, QRSL1, RFX5, RHBDD1, RHOBTB2, SIDT2, SIPA1L3, SMC6, SNX29, SNX8, SWAP70, TAGLN, TCF4, TRAK1, TRIO, TSPAN3, TXNDC5, USP6NL, UVRAG, VAV2, WDR11, ZNF318, ZNF532

Column: pone.0109760.s005.xlsx-Supp_Table_1_Genes_in_immune_mo-JUNB_mod
Genes (86): AOC2, ARID4A, BRWD3, CASC3, CASS4, CD46, CDK19, CEBPB, CEP63, CFAP92, CPPED1, CREBBP, CSNK1G2, CTBS, DENND5A, DOCK5, DYNC1LI1, EPS15L1, ERF, FAS, FBRS, FBXL20, FOXO3B, FRY, GAB2, GLUL, GOLGA2, H2AC18, H2AC19, H2AC20, H2AC21, H2BC18, H3-3B, H3-5, HECW2, HERC3, IDS, IFRD1, JUNB, KATNIP, KDM6B, KIAA0232, MAP2K4, MAP4K4, MED13L, MPPE1, MSL1, NCOA1, NDE1, NEDD9, NHSL2, NUFIP2, OGFRL1, PANX2, PBX2, PHF20L1, PIAS1, PNRC1, PPP4R1, PSME3, RAF1, RAPGEF2, RNF24, RPGR, SEC14L1, SFN, SLC6A6, SOD2, SP3, SPAG9, SUSD6, TET2, TMCC1, TMCC3, TMEM154, TMEM71, TNFRSF9, TREM1, TUT7, UBR2, UIMC1, USP4, WAC, WIPF2, XKR8, ZFYVE16

Column: pone.0109760.s005.xlsx-Supp_Table_1_Genes_in_immune_mo-KLF1_mod
Genes (93): ACRBP, AHSP, AKAP19, ALAS2, ANK1, AQP10, ASCC2, BAG1, BBOF1, BCL2L1, BPGM, C9orf78, CA1, CDC34, CTTN, DCAF12, DMTN, DPM2, EIF2AK1, ELOF1, EPB42, FAXDC2, FBXO7, FECH, FIS1, FKBP8, GATA1, GFI1B, GFUS, GLRX5, GMPR, GPR146, GSPT1, GUK1, GYPC, H3C10, HAGH, HBA1, HBA2, HBB, HBD, HBM, HBQ1, HEMGN, IFIT1B, KEL, KLC3, KLF1, KRT1, LYL1, MFSD2B, MIMS2, MYL4, NPRL3, NT5M, OR2W3, OSBP2, PBX1, PDZK1IP1, PIGC, PLVAP, POLL, PSMF1, PTCRA, RGS6, RUNDC3A, SELENBP1, SHARPIN, SHISA4, SIAH2, SLC25A39, SLC4A1, SLC6A8, SMIM24, SMIM5, SMOX, SNCA, SPOCD1, STRADB, TAL1, TESC, TMCC2, TMEM40, TMEM86B, TMOD1, TNS1, TPGS2, TRIM58, TSPAN5, UBA52, UBB, UBXN6, XK

Column: pone.0109760.s005.xlsx-Supp_Table_1_Genes_in_immune_mo-MAF_mod
Genes (88): ACE, ACVR2A, AGFG2, ANK3, AP3M2, AQP3, ATP8B2, BAG3, BCL11B, BOLA3, CACNA1I, CCDC85C, CCND2, CCR4, CD2, CD28, CD5, CD6, CDC14A, CEP170B, CLIC5, CRBN, CTLA4, DOCK9, DPP4, DRC2, ETS1, FAAH2, FBLN7, FBXL16, FBXL8, FOXP3, GIPC1, GOLGA7B, GPD1L, GPR150, GPRIN3, GREM2, GRPEL2, HAPLN3, HLF, ICOS, IGFBP3, IGSF9B, IL32, IL7R, INPP4B, ITK, ITM2A, KALRN, KIF2A, LCK, LIMA1, LRFN3, LRIG1, LTBP4, MAF, MB21D2, MDFIC, MFHAS1, NAP1L2, NMT2, PCBP4, PHF19, POGLUT3, PRKCQ, PTPN13, RASGRP1, RIC8B, SKAP1, SLC2A4RG, SLC35G1, SPTAN1, ST8SIA1, TC2N, TDRKH, TMEM116, TNFRSF25, TNFRSF4, TRAF1, TRAT1, TRIM35, TRIM46, TSHZ2, TSPAN18, TTC39C, WWP1, ZNF365

Column: pone.0109760.s005.xlsx-Supp_Table_1_Genes_in_immune_mo-MEF2A_mod
Genes (81): ACSL4, ADAM17, AGFG1, AMPD3, AP3B1, ASPH, ATP11A, ATP6V1C1, BAIAP2L1, BCL2L11, BNIP2, CARD6, CD55, CDC40, CDC42EP3, CERT1, CPNE3, CR1, CR1L, CSGALNACT2, DACH1, DDIAS, DNAJC13, DPY19L3, DSC2, DSE, ELL2, EPS15, ETS2, EXOC6, F5, FAM151B, FAR1, FGD4, FIG4, FOXN2, GABRR2, GALNT7, GNS, HGF, IRAK3, JAK2, KCNE1, KLHL12, KLHL8, LRRFIP2, LYPLA1, MAML3, MAPK14, MCTP1, MEF2A, MOB1A, MTF1, MTPN, MYO10, NAIP, OSBPL9, PAPSS1, PDGFC, PGGT1B, PGM2, PHKA2, PIK3AP1, PXK, RAD23B, SAMSN1, SLC25A40, SLC49A4, SLC8A1, SLC9D1, SNX3, SPPL2A, TBC1D8, TLR5, TMEM165, TUBGCP3, UBA3, UBE2J1, WSB1, XRN2, ZNF106
